Paper: PMC7395727
Gene lists read by software from the paper's tables and supplementary files (Rummagene). Names were converted to human gene symbols, whatever the organism studied; row order is not kept.

Column: 42003_2020_1137_MOESM3_ESM.xlsx-Sheet1-Unnamed_1
Caption: with CCT with the same effect directions reported previously (P < 0.05, Supplementary Data **2**)  Supplementary Data 2
Genes (47): ADAMTS8, SAMD9, CHSY1, TIPARP, LCN12, RABGEF1, GLT8D2, COL8A2, TGFB2, MPDZ, TENT5A, COL5A1, NDUFAF6, ADAMTS2, TMEM248, SMAD3, FGF1, COL6A2, VKORC1L1, LPAR1, TJP1, STON2, AKAP13, ARVCF, FNDC3B, LOXL2, NR3C2, TBL1XR1, FAM53B, COL4A3, GPR15, LRRK1, COL12A1, DCN, HABP2, USP37, WNT10A, THBS2, STAG1, FBN1, RUNX2, ARID5B, ADAMTS6, HS3ST3B1, FOXO1, LTBP1, GLIS3

Column: 42003_2020_Article_1137.nxml--Gene
Caption: focused on candidate genes within the FOXO1–SMAD–STON2 stream. Specifically, we selected seven keratoconus-susceptibility genes (CDH1**3**)  Testing seven CCT-associated loci for keratoconus-susceptibilityNNRXN1CPLX2CSMD1ADAM12SMAD3WWOXCDH13
Genes (7): ADAM12, NRXN1, CSMD1, CPLX2, WWOX, SMAD3, CDH13
